Paper: PMC3111863
Gene lists read by software from the paper's tables and supplementary files (Rummagene). Names were converted to human gene symbols, whatever the organism studied; row order is not kept.

Column: NIHMS283466-supplement-18.xlsx-Sheet1-Unnamed_1
Genes (30): ATP6V0A2, BAX, CASP8, CDC25A, DCK, DNAJC24, DPH1, DPH2, DPH5, DPH7, ERP44, F11R, FADD, GLG1, GPR107, HBEGF, LZTR1, MGAT2, NF1, PMAIP1, PTPN1, PTPN12, SGMS1, SLC39A7, SYNGR2, TM9SF4, TMED10, TMED2, TMEM127, TMEM181
